Source: Rummagene, which extracts columns of genes from supplementary tables. Genes are given as human symbols even where the study used another organism, and not in the table's order.

Genes (19): CCR4, CD28, CD4, FAS, TBX21, ICOS, GATA3, AHR, CXCR5, CCR7, IL22, BCL6, IL17A, CCR6, IL7R, CD27, CCR10, CXCR3, IL4
Column: nihms-1987996.nxml-Table_7-Unnamed_0

Genes (11): CCR7, CXCR3, CD27, FAS, B3GAT1, IL7R, CX3CR1, TBX21, TIGIT, SELL, CD28
Column: nihms-1987996.nxml-Table_9-Unnamed_0

Genes (14): IL7R, TNFRSF9, ITGA1, CTLA4, CD27, CD4, PTPRC, CD69, CCR5, CD8A, GZMB, CXCR6, CD28, ITGAE
Column: nihms-1987996.nxml-Table_11-Epitope

Genes (16): CD101, CXCR6, CD27, TBX21, CX3CR1, ITGAE, CXCR3, CCR5, KLRD1, CD38, CD28, CCR7, CTLA4, ITGA1, CD69, KLRC1
Column: nihms-1987996.nxml-Table_12-Marker

Genes (7): KLRK1, CD7, ITGAE, CD69, CD4, KLRC1, PTPRC
Column: nihms-1987996.nxml-Table_14-Unnamed_0

Genes (7): B3GAT1, CD28, CCR7, FAS, KLRG1, CD38, CD27
Column: nihms-1987996.nxml-Table_18-Unnamed_0

Genes (9): CD44, CD28, HNF1A, CD27, SELL, KLRG1, IL2RB, FAS, CCR7
Column: nihms-1987996.nxml-Table_21-Unnamed_0

Genes (5): CD8A, PTPRC, CD4, IL7R, CD19
Column: nihms-1987996.nxml-Table_24-Marker

Genes (6): CXCR3, CCR4, CD4, IL7R, CCR6, FOXP3
Column: nihms-1987996.nxml-Table_25-Marker

Genes (7): PTPRC, ICOS, CD4, CTLA4, LAG3, CD69, IL7R
Column: nihms-1987996.nxml-Table_30-Marker

Genes (7): PTPRC, IL7R, CD19, CD8A, CCR8, CD4, MRC1
Column: nihms-1987996.nxml-Table_33-Marker

Genes (6): IL2, CD40LG, TBX21, EOMES, IL10, FOXP3
Column: nihms-1987996.nxml-Table_47-CD40-L

Genes (7): TIGIT, IL10RA, ICOS, CD226, CCR5, IL10, CTLA4
Column: nihms-1987996.nxml-Table_51-Marker

Genes (6): CD19, CD14, CD4, CD27, KLRB1, CD8A
Column: nihms-1987996.nxml-Table_62-Antigen

Genes (6): SDC1, CD19, PTPRC, CD27, CD38, CR2
Column: nihms-1987996.nxml-Table_82-Unnamed_0

Genes (18): IL17A, GATA3, KIT, B3GAT1, TBX21, IL13, CCR6, IL17RB, KLRD1, ICOS, IL22, KLRB1, IL7R, IL5, TNFSF11, NCR3, PTGDR2, NCAM1
Column: nihms-1987996.nxml-Table_93-Marker

Genes (18): SECISBP2L, CD68, IL6, PTPRC, SPN, CCR2, CX3CR1, CCL7, SELL, CSF1R, IRF8, SIGLEC1, CCL2, CD163, CCR5, FCGR1A, CD14, SPI1
Column: nihms-1987996.nxml-Table_103-Unnamed_0

Genes (20): CD86, SPN, CCL3, CD68, CCR5, MRC1, IL10, CD14, CD80, TFRC, SIGLEC1, CSF1R, CCL2, CD163, CCR2, CCL4, IL6, CCL5, FCGR1A, PTPRC
Column: nihms-1987996.nxml-Table_104-Unnamed_0

Genes (19): CD9, CLEC4C, CD80, IRF8, CCR7, ITGAE, THBD, CD5, CD86, PTPRC, IRF4, CD14, XCR1, IL3RA, CD40, NRP1, CD4, CADM1, CD24
Column: nihms-1987996.nxml-Table_106-Unnamed_0

Genes (23): CD86, CCR2, MRC1, IL6, TIMD4, CCL2, CD68, CCL5, SIGLEC1, IRF8, FCGR1A, CSF1R, CCR5, TFRC, SELL, MAFB, CCL4, IL10, PTPRC, CCL3, CX3CR1, ID3, CD80
Column: nihms-1987996.nxml-Table_112-Unnamed_0

Genes (10): FUT4, NCAM1, CD33, CD101, CD14, MME, CD19, PTPRC, CD34, CEACAM8
Column: nihms-1987996.nxml-Table_126-Marker

Genes (18): CXCR4, CXCR2, CD34, TFRC, FUT4, CD101, MPO, MYB, MME, KIT, CEACAM8, LTF, VCAM1, CD81, SPI1, SPN, GATA1, C5AR1
Column: nihms-1987996.nxml-Table_127-Unnamed_0

Genes (5): CD34, THY1, PTPRC, NT5E, PECAM1
Column: nihms-1987996.nxml-Table_131-Antibody

Genes (9): CD19, ITGB1, ANPEP, PTPRC, CD34, CD14, CD44, MME, PECAM1
Column: nihms-1987996.nxml-Table_132-Marker

Genes (6): NT5E, NGFR, MCAM, THY1, ALCAM, VCAM1
Column: nihms-1987996.nxml-Table_132-Marker_1

Genes (12): MME, ANPEP, ITGA5, ITGAV, ITGB1, ITGB3, PECAM1, CD44, PTPRC, CD14, CD19, CD34
Column: nihms-1987996.nxml-Table_134-Cluster_ofdifferentiation

Genes (9): ALCAM, MCAM, CXCR4, THY1, TFRC, CD80, NT5E, VCAM1, NGFR
Column: nihms-1987996.nxml-Table_134-Cluster_ofdifferentiation_1

Genes (12): CD4, GYPA, MME, FUT4, PTPRC, CD38, THY1, CD19, CD34, KIT, ITGA6, CD14
Column: nihms-1987996.nxml-Table_136-Antibody

Genes (5): MPP4, MPP1, MPP2, MPP3, FUT1
Column: nihms-1987996.nxml-Table_141-HPC_population

Genes (7): CD8A, CD19, PTPRC, CD69, NCAM1, CD4, ITGAE
Column: nihms-1987996.nxml-Table_150-Antigen

Genes (18): CD69, SELL, IL13, IL17A, GZMB, IL10, CD4, KLRK1, GATA3, IL5, TNFSF10, NCR1, IL7R, PTPRC, NCAM1, LAMP1, TBX21, CD8A
Column: nihms-1987996.nxml-Table_154-Unnamed_7

Paper: PMC11115438
